Gene lists read by software from the paper's tables and supplementary files (Rummagene). Names were converted to human gene symbols, whatever the organism studied; row order is not kept.

Genes (44): FAM174A, OR52E1, PPARGC1A, TNFSF4, TANK, RBM28, MAP3K1, DMRT2, ACOXL, SNX7, CYTL1, IKZF2, KCNV1, COL4A2, MRPS6, ANKH, LKAAEAR1, ERN1, DLK1, EPHB4, PTPRR, FOXN3, RFPL2, ZNF19, MAP3K15, PFKM, MIDEAS, CHMP4B, ERO1B, NUDT3, CCND3, RHOU, TIPARP, G6PD, LRIG1, FN3KRP, THBS1, WNT6, HMGA2, PKIG, NUMA1, RTL1, KCNK17, DDX52
Column: media-2.xlsx-T2-Unnamed_51
Caption: of 51,256 cases and 370,487 controls with 12.2% cases of non-European ancestry (Figure 1a, **Supplementary Table 1**)

Genes (225): RTL1, IL20RA, SRGAP2, QSER1, NEUROG3, HNF1A, CLK2, DLK1, TCF4, GPSM1, MAP3K15, P2RY1, ETS1, DEFB108B, ZBED3, TBCD, CDC123, COBLL1, ASCL2, FOXA2, MRPS30, SSPN, TNIK, USP36, CDKL2, SLC10A4, TCF7L2, ADCY5, KCNK17, CFAP69, CALB2, PLXND1, SLC2A2, BMF, WFS1, CMIP, MRPL10, JADE2, KSR2, FAM13A, CDKAL1, ARL15, ST6GAL1, MGA, TSC22D2, ZC3H11B, BEND3, RREB1, RSPO3, IGF2BP3, SLC22A3, FAM174A, ATP2A3, GCK, GCDH, DUSP9, SETD9, THBS1, TLE1, KCNJ11, GLIS3, G6PD, HMG20A, JAZF1, PTGFRN, CCND1, MBNL1, ABCB10, TMEM154, CTRB2, RAI1, WDR11, PPM1G, UBE3C, ERN1, APOC1, PDCD4, SNX7, SBNO1, SLCO4A1, CDKN2C, PPARG, ZBTB26, DEUP1, LAMA1, FOXN3, CENPW, PAM, MYC, HORMAD2, PDIK1L, CACNA2D3, GPC5, CEBPB, BEND7, MAP2K7, CDKN1B, PDGFC, SHQ1, GCKR, EYA1, ABO, HAUS6, FAM185A, SLC25A26, PIM3, LAMB1, WNT6, PABPC4, TUBG2, TFAP2B, NOTCH4, COL4A2, CLEC14A, RASGRP1, INSR, ANK1, TLE4, CRHR2, TBL1X, PRC1, NOTCH2, DGKB, UBE2E2, KL, IGF2BP2, ESRP1, LONRF1, TGFB1, PDE3B, CCND3, ANKH, HLA-DQA2, CCDC92, CEP68, ZZEF1, COL2A1, GIPR, SIN3A, ZBTB38, GOLIM4, IGF2, THADA, ADAMTS9, IKZF2, ERO1B, KRTAP5-6, HMGA2, GLP1R, PROX1, KLF14, MRPS6, BCL2L11, DMRT2, TET1, SPRED2, TENT5C, SLC12A8, EBF1, RBM28, FBRSL1, PLEKHA1, POU5F1, IRS1, CYTL1, LEKR1, GTSF1L, HHEX, HNF1B, PEPD, MTNR1B, TACC3, PKIG, TFRC, FTO, NDUFAF6, GLI2, MRAS, KLHL42, BCL2, HK1, ZNF236, PSMD14, OPRL1, EYA2, VEGFB, MYO5C, TNFSF4, ITGA1, CITED2, HSF1, TM6SF2, VEGFA, CCND2, RNF6, KCNQ1, ATXN7, SGPL1, BCL11A, PXMP4, SPRY2, TRIM59, IDUA, USP45, ERLIN1, SIPA1, LPP, ZMIZ1, ACSL1, FAM241B, MIDEAS, PPP1R3B, PCGF3, EPHB4, TSHZ3, GNAS, TH, OPTC, HMGA1, OTULIN, ANAPC1, HNF4A, LDHB, SHBG, SLC30A8
Column: media-2.xlsx-T2-Unnamed_52
Caption: of 51,256 cases and 370,487 controls with 12.2% cases of non-European ancestry (Figure 1a, **Supplementary Table 1**)

Genes (198): PIM3, COL2A1, CDKN1B, SIPA1, FAM174A, USP36, CCDC92, CTRB2, ARL15, ZBTB38, PCGF3, IKBKG, ZC3H11B, GPC5, CMIP, ANK1, MRAS, SLC2A2, ADCY5, PABPC4, PDCD4, ZZEF1, DEUP1, TENT5C, CITED2, LONRF1, LPP, TSHZ3, GCKR, MYO5C, SPRY2, TFRC, CDKL2, PDGFC, KCNQ1, ZBED3, GPSM1, ETS1, ACSL1, ERLIN1, PPARG, CLK2, HNF4A, INSR, LDHB, HNF1B, BCL2L11, SNX7, WFS1, HORMAD2, ATXN7, KL, HMG20A, FOXN3, CALB2, CEP68, MRPS30, ZMIZ1, TRIM59, FTO, COL4A2, NOTCH4, SETD9, CCND1, EPHB4, HSF1, GOLIM4, SIN3A, DLK1, TLE4, GCK, TET1, FBRSL1, NDUFAF6, IL20RA, RSPO3, CCND3, SLCO4A1, GLI2, MYC, HNF1A, VEGFA, TNFSF4, PLXND1, PAM, CDKAL1, TFAP2B, RTL1, TNIK, SLC30A8, UBE2E2, SBNO1, CLEC14A, KRTAP5-6, ZBTB26, SRGAP2, RNF6, CRHR2, POU5F1, MBNL1, SPRED2, LEKR1, CACNA2D3, JAZF1, OPRL1, WDR11, TBCD, CCND2, GLP1R, TCF4, IGF2BP2, MAP2K7, FAM13A, NEUROG3, BCL2, KCNK17, NOTCH2, PXMP4, PDE3B, ITGA1, BEND3, OTULIN, ABCB10, LAMA1, SLC25A26, ASCL2, PTGFRN, ERN1, IRS1, ANAPC1, P2RY1, HMGA2, THBS1, RREB1, ANKH, EYA1, BMF, HHEX, ST6GAL1, GIPR, TH, IGF2BP3, SLC12A8, HK1, GCDH, EBF1, SSPN, GLIS3, ATP2A3, DGKB, PROX1, SHBG, PLEKHA1, CDC123, MTNR1B, MRPS6, BCL11A, THADA, JADE2, SGPL1, TUBG2, TM6SF2, RASGRP1, RAI1, OPTC, CFAP69, SLC22A3, KLHL42, TCF7L2, WNT6, SHQ1, DEFB108B, HLA-DQA2, GTSF1L, MGA, COBLL1, BEND7, CYTL1, ABO, PEPD, KCNJ11, TMEM154, ADAMTS9, DMRT2, TSC22D2, PDHA1, FOXA2, CENPW, GNAS, QSER1, HAUS6, CDKN2C, FAM185A, PPP1R3B, APOC1, TLE1, FAM241B, IGF2
Column: media-2.xlsx-T2-Unnamed_53
Caption: of 51,256 cases and 370,487 controls with 12.2% cases of non-European ancestry (Figure 1a, **Supplementary Table 1**)

Genes (138): MRPL10, TBCD, RNF6, FAM234A, PSMD14, PDIK1L, CDKN2C, LAMB1, CCND2, RAI1, ARPIN-AP3S2, HMGA2, KCNQ1, TGFB1, BCL2L11, IKZF2, CDKN1B, JAZF1, RASGRP1, SLC22A3, RBM28, GIPR, PKIG, ERN1, SHQ1, ST6GAL1, ESRP1, GCKR, CDKAL1, DMRT2, QSER1, DGKB, TFAP2B, PEPD, HAUS6, SETD9, UBE3C, UBE2E2, TBL1X, NOTCH4, NEUROG3, COL4A2, USP45, ETS1, HMGA1, ACSL1, PAM, ERLIN1, ZNF236, EYA2, TCF7L2, FTO, PTGFRN, TRIM59, SGPL1, COBLL1, BMF, FAM13A, PROX1, IDUA, GPSM1, EYA1, PABPC4, CCDC92, SLC10A4, ZBTB38, THADA, CCND1, KSR2, GLIS3, SRGAP2, RREB1, ABO, TET1, MAP2K7, WFS1, PLEKHA1, INSR, BCL2, MIDEAS, OTULIN, CLK2, GLP1R, MAP3K15, ERO1B, CACNA2D3, POU5F1, SLC25A26, GNAS, PPARG, CDKL2, USP36, PRC1, LAMA1, ATP2A3, SIPA1, ITGA1, EPHB4, HSF1, GCK, ABCB10, IGF2BP2, CCND3, NDUFAF6, ZMIZ1, MBNL1, SHBG, PCGF3, SLC12A8, MYO5C, BEND3, FOXN3, FBRSL1, HNF1A, TCF4, STARD10, HNF4A, JADE2, ANK1, SBNO1, MTNR1B, TM6SF2, TSHZ3, ATXN7, RFLNA, ANKH, G6PD, ARL15, PDE3B, IGF2BP3, ADCY5, CTRB2, MRAS, VEGFB, HNF1B, CMIP, HK1, CRHR2
Column: media-2.xlsx-T2-Unnamed_54
Caption: of 51,256 cases and 370,487 controls with 12.2% cases of non-European ancestry (Figure 1a, **Supplementary Table 1**)

Genes (34): AIRE, DEF6, AKT2, JAK1, HNF1A, SLC26A2, CEL, INS, GATA4, PAX6, ZBTB20, ABCC8, LMNA, POLD1, STAT3, HNF1B, HNF4A, GATA6, PPARG, WFS1, CTLA4, KCNJ11, DYRK1B, APPL1, PLIN1, SIRT1, PIK3R1, PDX1, NEUROD1, INSR, STAT1, GCK, TNFAIP3, TBC1D4
Column: media-2.xlsx-T6-Unnamed_11
Caption: of 51,256 cases and 370,487 controls with 12.2% cases of non-European ancestry (Figure 1a, **Supplementary Table 1**)

Genes (45): PIK3R1, INS, HNF1A, RAVER2, STAT1, AIRE, GCK, SLC26A2, APPL1, INS-IGF2, HESX1, ZBTB20, R3HDML, ASB14, STAT5A, GATA6, POLD1, WFS1, INSR, PFKL, GATA4, CEL, NEUROD1, GTF3C5, PLIN1, PPARG, STAT3, HNF1B, KCNJ11, AKT2, PDX1, SIRT1, PEX11A, DYRK1B, DEF6, SPIB, HNF4A, TBC1D4, MYL7, ABCC8, JAK1, LMNA, PAX6, CTLA4, TNFAIP3
Column: media-2.xlsx-T6-Unnamed_26
Caption: of 51,256 cases and 370,487 controls with 12.2% cases of non-European ancestry (Figure 1a, **Supplementary Table 1**)

Genes (34): TBC1D4, HNF1B, CEL, AIRE, STAT1, INSR, JAK1, DYRK1B, STAT3, ZBTB20, GATA4, PDX1, NEUROD1, SLC26A2, LMNA, DEF6, POLD1, KCNJ11, PIK3R1, GATA6, AKT2, GCK, PAX6, WFS1, PPARG, PLIN1, APPL1, HNF1A, ABCC8, HNF4A, TH, CTLA4, SIRT1, TNFAIP3
Column: media-2.xlsx-T6-Unnamed_43
Caption: of 51,256 cases and 370,487 controls with 12.2% cases of non-European ancestry (Figure 1a, **Supplementary Table 1**)

Paper: PMC10557807
